Source: Rummagene, which extracts columns of genes from supplementary tables. Genes are given as human symbols even where the study used another organism, and not in the table's order.

Genes (233): AADAT, ABAT, ACAA1, ACAA2, ACACB, ACADL, ACADM, ACADS, ACADSB, ACAT1, ACOT12, ACOT2, ACOX2, ACSL1, ACSL4, ACSL6, ACSM1, ACSM2A, ACSM3, ACSM5, ADH1A, ADH1B, ADH1C, ADH4, ADH6, ADK, AGL, AGXT, AGXT2, AK8, AKR1B10, AKR1C3, AKR1D1, ALAS1, ALDH1B1, ALDH2, ALDH4A1, ALDH6A1, ALDH8A1, ALDOB, ALPL, AMDHD1, AOX1, AR, ARG1, ASPDH, ASRGL1, ASS1, B3GNT4, B3GNT5, B4GALNT1, B4GALNT4, BCAT2, BCKDHB, BDH2, BHMT, BLVRA, CA12, CA5B, CAT, CBR3, CBR4, CD14, CDA, CDS1, CERS1, CHKA, CHST10, CKB, CMBL, CNDP1, COX4I2, COX7B2, COXFA4L2, CPN2, CPS1, CYP17A1, CYP1A2, CYP26A1, CYP27B1, CYP2A6, CYP2B6, CYP2C18, CYP2C19, CYP2C8, CYP2C9, CYP2E1, CYP2J2, CYP3A4, CYP4A11, CYP4A22, CYP4F2, CYP7A1, CYP8B1, DBH, DBT, DHDH, DHODH, DMGDH, DPYS, ECHS1, EHHADH, ELOVL3, ENO3, ENTPD2, EPHX2, FASN, FBP1, FOLH1, FTCD, FUT1, FUT2, G6PD, GAD1, GATM, GCDH, GCH1, GLA, GLS2, GLUL, GLYAT, GNE, GNMT, GNPNAT1, GPAA1, GPHN, GRHPR, GSTA4, GSTZ1, GUCY2C, GUCY2D, GYS2, HAAO, HAO1, HAO2, HK2, HMGCL, HMGCS2, HOGA1, HSD17B6, IDNK, IDO2, INMT, ITPKA, IVD, KMO, LARGE2, LDHD, LPCAT1, MAN1A1, MAT1A, ME1, MIOX, MLYCD, MMUT, MOGAT3, MT-ATP6, MT-CO1, MT-CYB, MT-ND1, MT-ND2, MT-ND3, MT-ND4, MT-ND4L, MT-ND5, MT-ND6, MTHFD1, MTHFD2L, MTMR7, MVD, NAMPT, NAT1, NAT2, NDST3, NDUFA7, NNMT, NQO1, NT5M, OGDHL, OTC, P4HA2, PANK1, PCK1, PCK2, PDE2A, PDE4C, PDE6A, PDE6C, PDE7B, PEMT, PFKFB2, PGM1, PHGDH, PIK3C2G, PIP5KL1, PLA2G2C, PLA2G4C, PLA2G4E, PLA2G6, PLPP2, PLPP3, PSAT1, PTGES, PYCR1, PYCR2, PYCR3, QDPR, RDH16, RGN, SARDH, SCLY, SCP2, SGMS2, SHMT1, SLC27A5, SORD, SPHK1, SQLE, ST3GAL6, ST6GALNAC4, ST8SIA5, SUCLG2, TAT, TDO2, TKT, UAP1L1, UGP2, UGT1A1, UGT2B10, UGT2B11, UGT2B7, UROC1, XDH
Column: Table4.xls-Table4-Geneid

Genes (6): ACADS, ALDH8A1, COX4I2, CYP2C8, DBH, NDST3
Column: Table1.docx-0-Supplementary_Table_1_Primers_used_in_the_manuscript

Paper: PMC12504094
